Paper: PMC3157336 (part 2 of 3)
Gene lists read by software from the paper's tables and supplementary files (Rummagene). Names were converted to human gene symbols, whatever the organism studied; row order is not kept.

Column: pone.0022519.s005.csv--Target
Genes (2034): PKP3, ATP2B1, CDH8, MARCKS, SPMIP6, HOXC10, SPTBN2, CXCL10, NBEA, TASL, KLRK1, ABRA, NAPA, PSAT1, DNTT, ASS1, SLC39A7, PRRX1, PKIB, RO60, FBXL22, RAB5C, NKX2-2, ZZEF1, NFIB, WDR19, SPAG4, NUDT12, PPDPF, ZNF195, ATP7B, OTULINL, IRF2, CDC27, TTC7B, EDN1, SDC4, KERA, LTB, EYA1, PLAG1, PALM2AKAP2, PLAU, TIMP4, SCUBE1, ARL6, NECAP2, TMEM87A, ENO1, HMGB4, USP15, SLK, SUCLA2, SYT1, GOLT1B, SESN2, HIBADH, EPHA2, LGR5, PPAT, GNG11, MSTN, ATG9A, MEX3B, RASGRP1, RAD54L, ATP5MF, BHMT2, KRT86, ZER1, BRINP3, ZCRB1, ARRDC4, SFXN2, GALNTL5, ENPP6, IFIT3, BIRC3, PSMB7, PRKAR2B, DUSP5, USP3, BBOX1, NOG, S1PR1, HAPLN1, HMCN1, BEX1, GLRA1, TMEM167A, ANGPTL4, CFAP298, CREM, SSPN, EEF1A2, HS6ST3, CREB1, GDPD3, PTPRC, FRRS1, PICALM, SKP2, NR3C2, LRRC40, NALF2, DHRS13, RIMS3, EHD1, MTA2, RARS2, POLR1F, RYR2, CYP2A6, TSEN15, LMAN1, BATF2, RPIA, SLC12A5, COA5, MYB, PGK2, LRRIQ3, SH3BGRL3, MAT2A, IL16, RAB3GAP1, MS4A6E, ADA, TGFA, ELF3, TXNDC16, SAAL1, TMEM109, UFD1, EML3, ISG20, SMARCD1, CSH2, GSE1, ARMCX6, CHRM2, HSP90B1, PTGFR, YES1, KLHL4, RGS19, RABL2B, CLEC3B, RAB27B, MOG, SLC25A44, IKBIP, BTBD3, MTURN, MYO1D, TIMM44, INSIG1, CCL20, ZWILCH, TNNC1, ZFHX3, SCRIB, HSD17B13, PCYOX1L, SHCBP1L, LONRF1, BPGM, SNCAIP, TRIAP1, SMARCA5, MAPK4, WIF1, NR2F1, ARHGDIB, INSL5, SPA17, CCN2, RND1, KIF20B, P3H4, MINK1, DAXX, CA2, MPZ, SPINT2, PAX2, ELAVL4, ZNF148, PSMB9, PLEC, FANCC, SLC52A2, ACLY, MRPL24, UBL3, MCM5, TBC1D23, RNF44, PTPN12, TSPAN8, ARL3, TSPAN31, SERPINB7, LGALS9, SPINK7, TMEM156, PIERCE1, SAMD9, INSR, CKAP2, STX1A, ST8SIA4, EME1, GON7, CACNA2D3, PRR18, ZNF212, ACOXL, DPCD, THBS1, PLCXD3, CTDNEP1, H2AC1, PAQR4, APP, RBBP4, MAPK1IP1L, DYNC1H1, TXNDC12, EVI2B, FGL2, CCL5, GLI3, ANKRA2, SLC6A14, MCFD2, NTN3, GINS3, UBQLN1, SPTSSA, IL1A, SUV39H1, ALDH6A1, EPHA5, ADD3, ZSCAN31, SNRPD1, HTR4, TOB1, PLEKHA3, KIRREL2, NXPE3, MCHR1, LASP1, PPP1R15A, PABPC4, PIM1, ANXA3, DCHS1, FAXC, PGRMC2, FAM114A2, EHHADH, MAFF, WBP2NL, C9orf40, SIGLEC10, PARP16, SPARCL1, MOB1A, STMN2, ASB5, DPM3, PMP22, YRDC, CDCA4, MPP4, EIF2AK2, AGBL5, DCP1B, ANGPT1, PNMA1, IGSF6, FBXO15, SLC6A9, CEP55, GLRX5, CTDSPL, CXXC5, FANK1, HIBCH, IRF9, NDUFAF7, TOX4, SERPINI1, TMTC2, PTGES2, FERMT1, NRIP3, SLC4A10, MYEOV, NHERF1, NR2F6, KIT, MORN4, NRG4, POMGNT1, PCDHA11, SUCO, LRRC46, FKBP10, FURIN, TMEM237, TFAP2B, TSNAXIP1, CASP1, FGFBP1, NASP, SOST, NCF2, TMEM158, ZBTB44, PRICKLE4, CFL2, IFI6, SUSD1, NETO1, MID1IP1, MGAT4A, SLC35G1, EXOC5, CHRNA9, H2AC6, ITPR1, ERLIN1, URM1, LIG4, KCNIP4, EPB41L2, SLC12A1, IL7R, ETV4, CXCL5, NPY1R, COXFA4L3, DCHS2, RBM3, SOX11, GPR158, VAMP3, FGD2, KCNK2, LCA5, SNX15, FDPS, IL6ST, CA4, SLC25A5, GPR132, SSR3, PEF1, KIF21A, HOXA13, DOK1, SYNGR4, POU4F2, FOXF2, TMIGD1, MCM10, PTDSS1, NMT1, FZD7, CHRNA5, ZBTB41, KLF9, DTX3L, BEST1, DHCR24, RBKS, PLCE1, NELL1, XBP1, TLR8, HIRA, KCNJ15, ASRGL1, CTSF, MMP3, HOXA9, KIF14, ANLN, ANKRD1, INAVA, RXFP3, NEIL2, SPOCK1, CCDC15, ETV3, ALOX12B, KCNMA1, KLHL5, HDAC9, AGPAT5, RANGAP1, AXIN2, SLC43A3, MCCC1, SEC22B, CLASP1, TAB2, TMEM140, RHOJ, H2BC5, CD6, S100A4, HOXB4, CXCL1, KLRC1, PRIMA1, PRKCB, PGBD3, RB1CC1, TDRD5, MED30, POMC, PPP4R3A, HRH4, MIMS2, EIF2AK1, P2RY2, DNAI4, ANO1, VPS4B, RNASE11, NPR3, ELAPOR1, IL5, EIF2S3, LYG2, NPAS4, ABHD4, VAMP2, SPESP1, FLOT2, CYP24A1, HIF1AN, PLEKHS1, RGS1, CCNE2, NCKAP5, TRIM6, SAMHD1, TRPC5, MYLK, BEX3, PSMC3IP, ARL6IP1, TET2, BSG, MEOX2, GAN, HHIP, SIDT1, TRAM2, DMGDH, C11orf58, TPD52L1, FBXO36, SLC5A7, SMCO4, SETD7, PNPT1, NKIRAS1, BLCAP, SORBS1, SLC25A3, SOX9, SOX1, CNOT3, FN1, RFWD3, TK1, TMEM43, PAIP2, ERMP1, CERS2, EDEM1, SERHL2, NRG3, ABL1, RAB3B, STK3, VAT1, CYB5B, PRR5, ERG28, PLCH1, AREG, RAI14, FAAP24, ANP32A, SYNPO2L, FGF7, MALL, LCLAT1, SPRED1, INPP4B, NDUFB3, SCAF1, PAQR8, ODC1, RPAP1, SLC43A1, ME3, ACP3, TMEM184B, GPRASP2, ALKBH6, GLS, C17orf78, CANT1, KLHL24, PPP1R11, ADRA2C, SPRED2, DNAJC22, DNAJB9, POGLUT2, TLR4, LIPG, PDIA3, MAGEH1, KRT17, EPCIP, NOL10, POSTN, H1-4, C1orf210, CTNND1, MFF, UTP20, TNFRSF21, MACROD2, ZC3HAV1, TGFBI, ZMYND12, ATXN1, ISCA1, XXYLT1, MARVELD2, TIGAR, KCNJ13, WFDC1, YPEL5, AGBL1, ATL1, ZDHHC16, DYNLT5, KLC2, CAB39L, GDF3, NSF, BRIP1, PTBP1, RPRD1B, CASQ1, CCDC141, TLNRD1, PAK5, USP44, ANO9, MMP1, PRELID2, OSCP1, FBN1, GPT, FTL, CDC42EP3, WNT5A, DMRT3, UCHL1, REEP1, MACROH2A1, ACP6, DKK1, MCM2, EMCN, ISL2, EDEM3, SLC49A4, GFPT1, IQGAP1, PDZRN3, STMN1, DUSP6, RHOBTB2, MAP3K10, NAP1L5, TP53INP1, TPK1, MXD1, SLC25A30, TOX2, TAGLN2, TTC7A, ENTREP3, GDI2, TOR1AIP1, ZC3H7B, DLST, LAMA5, GPX2, TOPORS, CENPE, MRPS10, HCN4, LYLDT1, SMARCAD1, DNAAF5, KDELR3, FCMR, PRSS16, CDKL2, PLEKHG4, TEX10, POU2F3, GCM1, DGKQ, TMEM187, FAXDC2, PXN, GMNN, JADE3, RTP3, DNAL1, KCNJ16, ZNF711, PTX3, ACOT7, NAP1L2, FHL1, PLCD3, WWP1, DNAJA1, SLC5A12, MYOZ1, KCNB2, SPDEF, RPF2, STX16, RMI2, DNASE2B, VILL, DOCK8, CTHRC1, ZNFX1, PHLDA1, SPATA31A1, CRIP2, MYH9, FAM81A, PRR14, ACMSD, KLF6, CD34, SLC25A28, UNC45B, DNAJB1, TRIM23, NEMF, TENT5A, SP7, KCNT2, ORMDL2, YWHAZ, CDC7, OSMR, PTHLH, RAP1GAP, CIRBP, KCNQ1, MAGT1, SLC35F1, LRMDA, NCBP1, TPM1, BNIP2, ACSL5, ITGB1BP1, ABLIM3, SETD6, TAFA4, NRCAM, TRAPPC2, ZDHHC2, ITGA2, NECAP1, FLRT3, PREX1, RELB, CLEC11A, CORT, CDA, BACC1, EVA1C, BNC2, TPM2, MRC1, ALDH3A1, BDNF, SYNPR, NDRG1, GRID1, PLXNA2, ANKRD28, GRIK2, CYP2C9, OSR2, FZD4, MICALL1, SBDS, COL8A1, GALNT7, SGMS1, SCOC, HOXA11, SULT1E1, DHRS1, CDKN1A, PSMC5, SERPINC1, TMEM216, IRF7, GLT8D2, AMH, LURAP1L, HCRTR1, CETN3, CD160, TFPI2, EEF2K, KCTD5, TMED2, CCDC191, ERRFI1, HSPB8, TTC1, ELOVL5, SLC34A1, TCIRG1, KRT12, ZBTB6, TM4SF20, NPM3, MCM4, GPR137B, GPM6A, G6PC3, GAP43, CMC1, MITF, YWHAH, UBE2C, GAREM1, SH3RF2, RECK, TRIP13, COLEC10, H3C15, DNAJB4, TSPAN2, RIPPLY2, DNTTIP1, HMGA2, SGPP1, CCNYL1, NDC1, TP53, USP47, CHST1, AKTIP, HLA-DRA, HGH1, HMGB2, SMS, LENG8, ATP6V1H, NOL8, NUP210L, CDK2, ACTC1, COL3A1, TGFB2, FDX1, FGL1, CXCL3, SEC61A1, NIBAN1, TBC1D13, IDH1, RNF19A, CSDC2, SURF4, MSMO1, EPHB1, PLP2, FAS, CFAP263, SLC39A6, VIP, TRPM1, LYAR, IFNA21, RNF20, RARS1, LCN2, NR2E1, IFI35, CSRP1, UTS2, NPC2, CLDN12, AGTR1, RNF17, ZMAT1, RNF182, ADAM10, YIPF4, RBSN, ALMS1, DGUOK, UGT2B11, IL15RA, ADAM28, MAL2, GTF3C1, MPV17, RHEBL1, CDK8, SGO2, PCDHAC1, BBS12, CD247, TCF7, PIK3AP1, APBA3, SLC24A4, ENTPD3, CELA2A, SUDS3, SLC39A10, SPC24, SV2A, FBXO24, TSPAN13, PLA2R1, NEGR1, ATF3, SMC2, SOAT1, DTL, LCP1, PDE6C, NDEL1, RBM24, RNF38, CHST14, TUBB2B, EPHB2, MUTYH, KANK4, FARSB, CRYGB, FST, UBAC1, IFT70A, TOP1, HOXC9, DTX2, MAU2, MAMDC2, GLIPR2, TAGLN, RHOBTB1, TRAPPC3, PCDHA4, CLINT1, RETREG1, CASC3, DKK2, SLC13A1, PNRC2, FOXD1, ACTB, FAM117B, CNN3, RGS2, MVP, C1orf21, SLITRK3, NEDD9, AKT1S1, FGFRL1, ROBO1, SMIM19, GLMP, NPTXR, GABRA3, ZNF669, UBE2Z, PTMS, GRP, RASGRP3, FIBCD1, LMNB1, ZPBP2, SLC19A2, HEPH, PDP1, COPS7A, EFCAB5, RIPK4, DNAL4, HEPACAM, TMEM116, SPRY1, CADM1, SCG2, OPTN, ACKR5, RSL1D1, DMBT1, NONO, HACD4, STARD4, SRD5A3, ANXA8L1, IAPP, PHOX2A, LXN, STAT2, ERBB4, VTI1B, CLDN20, USP49, LRRN1, PDGFRA, LGALS3, UGDH, GADD45A, GPC2, DCAF17, PENK, NREP, ADGRG1, CNTNAP2, LGI1, IFNB1, PODXL, ABHD8, SEMA3A, RSPH4A, GPT2, VSNL1, FZD1, NPPB, RPS6KB2, TRAT1, PGM2L1, ZSCAN18, UBE2S, SERPINE1, CYP39A1, DCBLD1, CA5A, ARL2, CFHR3, DEPTOR, RAB11FIP2, PDCL, MTR, TIAM1, GNL3L, COL14A1, HDX, CCNA1, GDPD1, GTSF1, LRRC4C, JAK2, NKX2-1, SACK1D, NKX2-3, ARL6IP5, ID1, CXCR4, SIPA1L2, GAS2L1, PCDH7, RERG, S100A2, ABHD14B, IQGAP2, EGR1, HAL, SLC2A3, STRC, SERPINA7, STK31, FAM133A, IL6, CXCL11, INPP5A, ARHGAP12, LRRC2, SCGB1D1, FADS1, CALB1, PPARG, CNST, DEFB126, ORAI3, BRCA2, H2AC25, C3orf52, PCDHA2, TRMO, KPNA1, ATP6V1B2, RHOBTB3, GPN2, IPO7, SYCP1, CLDN3, UHMK1, ATAD1, PJA2, RBM15B, TMUB1, CTNNA3, PITX3, PDLIM5, TUBA1A, TAF5, THAP2, ANO4, SLC25A22, FOXO3, NPTX1, MLF1, DMTF1, SERINC2, STK32B, UCN, BIVM, LMBRD2, SENP2, CBLN2, HOXA7, SLC36A2, CACNB4, PNLIP, TFDP2, TMEM47, CYFIP2, SLC17A6, ALDOC, KCNN4, TRPC6, GLCE, LMNTD1, SLC23A3, ATP10D, ODAM, DEFB118, YWHAE, MYT1, TMPRSS11D, CD70, DLX5, SLC25A18, PAH, ZMYM1, GAS2, APH1A, CLCA1, FAM167A, VLDLR, LRRC56, LMO1, SLC9A9, ADGRD1, TAFA1, SEC24D, THBS2, PHKA1, CLDN1, SMC4, VDAC2, TMCC3, TFAP4, MAP2K6, INA, MARS2, TRAPPC4, TNS3, AMIGO2, CARM1, AKAP8, PRTFDC1, SPRYD3, GMPPA, BTG1, LHFPL3, PRKCI, MCEMP1, KLHL28, GNG13, ARL2BP, S100A9, HERPUD2, LSM7, C17orf58, PDGFRB, GPR87, HAUS1, SPRYD4, THAP11, TDRD7, RRP8, TBL1XR1, AKIRIN1, UTP23, GPR88, GAL3ST3, NDST4, GZMK, CDKN1C, POLR3GL, FOSB, DVL1, ELMOD1, RNF151, TTC39C, ZNF185, WDR97, NAB1, DNAJC6, ATP6V1C1, DNAAF11, HMGCLL1, ADRB2, PHGDH, COX14, TRIM46, PPP2CB, DACT1, OPHN1, TRIM55, RAB34, VARS2, SLC4A8, GH2, HTRA1, DNAI3, GNB3, ARPC5, CINP, IGF2R, DOK2, CGA, DDX21, EMILIN3, ALYREF, HAS2, TENT5B, LZTFL1, SLC9A1, TAFA2, TNNT1, DHX40, SGCD, DEFA6, TMEM125, IER3IP1, CDK6, SLC44A2, STX11, SLC12A8, MLLT3, CLGN, SLC12A7, BRDT, LUM, CNGA3, RUNX3, MMP13, RP1, PHTF2, CLIC5, CDH12, SRSF7, MAPK6, ULK1, MACROD1, YKT6, KCTD16, REG3G, ZBTB20, UTP15, GAPT, LRP2, CNRIP1, CTXN1, FAP, POLR3F, SLC2A5, SPANXC, CDV3, SLC26A2, SLC7A5, HSPA1A, GNAI2, C1orf56, ZBTB32, RNF39, AKNAD1, ADAM22, CKS1B, PCDHAC2, CAMSAP2, ATF6B, RNF19B, ACTL6A, SP8, GRIA2, KHDRBS2, MEOX1, VXN, PIK3R3, SLC39A11, NTRK2, STAM, RANBP6, KMO, DDO, P4HA2, UHRF2, RBM4B, CES5A, PGAP6, CRK, DET1, ARPC4, UBP1, PDCD4, FBN2, SNPH, EFCAB11, CAND1, CDC37, SPZ1, P2RX6, KDSR, FADS2, ZPLD1, ZFP37, SLC16A10, SKIDA1, DNAJC7, GRIN2B, NFKBIZ, CLDN6, C1orf54, RRAS, LPP, FAM135A, HGD, ADCYAP1R1, GPR183, FZD10, STARD3, ABCE1, MAFB, HOGA1, MPDU1, TRIM47, DMXL2, LAG3, PRELID1, CIC, HBA1, OPN3, APOLD1, LOX, DAB2, PLAGL1, ITGA6, CDC50A, IFI16, GPR18, IL1RAPL2, SHOC2, PDGFC, IFIT1, ZFYVE26, CHD1, SLC13A3, SIX5, PPL, PDP2, TTLL5, ENC1, TEK, ANO3, ZDHHC5, NPY5R, TOR2A, SCG5, SYBU, SULF2, KRTAP17-1, ZDHHC24, WDFY1, SLITRK4, ADIPOR1, HPS4, SHPRH, FNBP1L, LIFR, WDR25, TSLIG3B, TMEM230, PEX7, YTHDF3, SEMA3C, PUS7L, MPHOSPH10, BAX, SLC30A8, KYNU, EPHA7, APOA1, CTSA, MTX2, KCNS3, TMEM63C, GFM2, ADGRL2, LYPD3, ANK3, PGD, FOXH1, DGKA, CXCL2, COX6A1, SLC35A4, MKX, GBX2, NR0B2, ARMC1, CHAC1, CALU, SNAP91, CR1, WIPI1, BET1, CCN1, CLPB, OASL, RAP2A, SLC16A14, ERI1, KRT28, PARP10, PAFAH1B1, USP25, BTG4, FGF23, EPYC, ADCY1, KLF15, FMO1, SLITRK6, FCRL1, SCAMP1, HACD1, CNN1, OSBPL8, KCNC2, PLXDC2, SERPINI2, FGFR2, WLS, PBXIP1, COL15A1, NFS1, ZRANB3, PDE1A, DEPDC7, TEX12, KCNK3, ADAMTS10, LGSN, CACNA2D1, FAM184A, SHC4, KLF2, MDFIC, IL20RB, OTUD7B, RAB6A, CRYAB, CACNB2, CXCR3, TCTN2, CIP2A, TXNRD1, RICTOR, NTF4, EIF4E2, CBY1, GUCA1A, PLPP3, DDIT3, ZC3H6, DUSP19, ABCA12, STX19, ANKRD34B, COL6A5, SHISA2, SPC25, NR1H2, STX5, TFCP2L1, PPM1E, RRP1B, CAP1, PRPF4, VPS72, DSPP, PIK3C2G, PPP3R1, PPFIBP2, HOXA5, ASPH, ADAP2, ANGPTL1, PTGER4, ALDH1A1, CPSF6, DLL1, PTPRN, MLLT11, DPY19L2, CLEC12A, ADISSP, CERS5, CRYBA1, FARSA, RBM14, PSKH1, TRPC3, SCP2D1, CX3CR1, LPL, CD81, PDRG1, TLN1, FSTL1, SQLE, MS4A2, CCNG1, RWDD3, TBPL1, STYK1, ATOX1, HOXA10, DNAJB6, FYTTD1, SLC50A1, FOXL2, VAX2, SLC25A20, ONECUT2, NDNF, ZCCHC24, IL7, PCSK9, TNFRSF19, PREX2, CDK5R1, POF1B, NAGA, MFAP3L, LAMA2, RND3, NFE2, ASB9, RNF150, NOTCH2, CHUK, GPC5, SMURF2, SLC27A2, CDK7, NMNAT3, HSF1, PCK2, SLC15A3, JAM3, TPBG, ZNF580, AGTRAP, DAPK1, CFL1, TXNIP, UBE2Q1, NAA15, PKMYT1, CLDN2, EHF, RTF2, AMMECR1, PRKCG, SIGMAR1, UBE2E2, PTRH2, RDX, CCDC80, SHCBP1, JUN, CSRP2, TGFBRAP1, FKBP1A, C2orf42, ARHGDIA, IFRD2, CDCA7L, AAK1, NOTCH3, ARAF, RCAN1, CADPS2, NOP58, KIF11, PDIK1L, PTGS2, SQOR, CLIC3, RNF175, KIF5A, DCBLD2, ZNF652, SH3RF1, CPB2, PGAP4, FAM217B, SPTBN1, RASSF9, CBR1, SNN, TAFA5, MCF2L2, MS4A4A, NIBAN2, GDF15, SNCA, HSPA4L, ATIC, MAP2K3, EIF3J, TRIM25, FEN1, SYNC, NFAT5, MARCHF6, MEX3C, IL19, TNNI2, IL36G, TMEM65, R3HCC1L, HSPB3, JDP2, ANXA8, TSEN2, TMEM33, KIF18A, NUDT6, CPA4, LTBP1, IL18, BRCA1, MYBPC1, FGB, EMP1, SPRY2, CATSPERB, SH2D1B, EGF, FAM110B, RASSF6, CNOT6, ZNF569, SLC12A2, FAR1, UPF2, PPP5C, SLN, FXYD2, FBXO32, KNL1, LOXL1, IFIH1, SESN1, LRPPRC, TBC1D21, PCDHB7, ELL2, DRC2, EDN2, IRF1, ADCY8, NKAP, MBNL2, GBA2, PRRT3, IL1RAP, FYB2, PPP1R16A, DCUN1D4, GPNMB, CNIH2, TPGS2, FRMD5, CRTC3, REG4, ADSS2, MAP3K7, ATAT1, PSENEN, UBE2M, DISP1, NSRP1, ATOSA, NEUROG3, TAP1, POU5F2, TINAGL1, ACTA1, PNRC1, AMZ2, VPS35L, NPAS3, TBC1D2, SCGB1C1, GNA13, ELF4, NXPH1, RSRC2, HMGCS1, UBQLN4, GLRB, GARIN4, LGR4, HMG20A, EIF5A, EPHA1, PPP1CA, EYA4, LRRK2, PRUNE2, BLVRB, SORBS3, HMMR, PTBP2, ADAMTS1, ADAM15, DOK7, SLC7A7, IFITM1, RHOA, WNT7B, EIF5B, RSAD2, HACE1, ELOA, LRRC15, SLC18A1, TGIF2, PCDHA9, PDZK1, PHF23, LCOR, XPO7, UACA, ZCCHC2, MTHFD2, IL23R, SLIT3, KLF4, DUSP4, CNTROB, FDXR, LPIN3, KCNK4, MTUS2, ITGA4, GATA4, FLNB, DDHD2, LSR, IRX1, CD86, RASAL1, TMEM192, ARTN, PPM1D, SULT2A1, SLC25A31, PCDHA6, SLAIN1, ST6GAL1, NCF4, ATP6V1G2, RABL2A, RAMP2, NME5, CSF2, CAVIN1, BMP4, BBOF1, NUDT21, FMOD, LEMD1, ARSG, DRC9, PPP1R17, NOAZFP, SLC25A45, NLRP10, C4BPA, TP53INP2, OGN, ETV5, STXBP4, DSG3, TWIST1, USH1G, MCM3, ABLIM1, NAGPA, IFIT2, TEX9, BRD10, TLE1, CA10, TPM4, TSLP, ENPEP, FNDC9, ALCAM, VASP, FFAR4, BLOC1S2, ANGPTL3, ZMAT3, HIGD1B, THEM6, TMEM63A, TRAPPC1, MC2R, EDIL3, CEBPZ, CD9, IRAK1, DRC10, LYPD1, STEAP2, CENPT, AURKB, PLPP4, UHRF1, CCND1, H2BC21, SLC19A3, VEGFC, MYO15A, SEMA7A, GYS1, TMEM126A, SLC7A9, SLC26A7, SIK2, GALNT5, DPYSL3, VIRMA, UBE3C, XRN2, OR2L13, MFAP2, RTP4, BHLHE40, MAP2K1, KRT14, IMPDH1, CYP1B1, RTN2, GMFB, RUFY3, STC2, MEP1A, TRA2B, SPACA1, BPIFB1, CABLES2, MRPS2, KLHL15, CORO1C, COPS2, TRIM59, C4orf17, WASHC4, PCLAF, FUZ, EI24, HOXA3, KRTAP4-5, GJA4, FLNC, PTGS1, STIM1, HECA, CBFB, VIM, SLC16A6, TGFB1I1, SZRD1, SPDL1, MOCOS, SS18, TMTC3, PSMB8, RNF112, ZNF593, IFNG, N4BP3, MAP3K11, SGIP1, NMD3, SH3BP1, GCH1, RAB13, CNMD, TNFAIP6, ANKFN1, MRPL18, HMOX1, PTN, FOSL1, DIPK1A, ZYX, CAPN9, C12orf57, SLC2A14, PHACTR3, TAX1BP3, CCN5, EFNA1, HSP90AB1, EIF4EBP2, ASTE1, CHST2, MEAK7, ARFIP1, ASPN, KRTAP3-1, SAMTOR, KCNV1, SUCNR1, NSDHL, FGD5, IL33, RTN4, PRMT2IP, NDP, NEXN, P4HB, RAI2, BMF, EGFLAM, SGMS2, KBTBD7, RSPO3, COL6A3, MYO19, UBASH3B, TPD52, NOX4, GOLPH3L, DCLK1, TUSC2, ADAM9, GIMAP6, AASDHPPT, FXYD3, SLCO1C1, NOS1AP, INHBE, STK40, DNM1, ARHGEF10L, COL4A2, ELF5, AMPD1, NMU, PSMD9, RP2, SEC62, RNF139, CXCL8, CTNNA1, NSG1, ABCA1, EREG, FOXQ1, PLCZ1, PIP5K1A, DNAAF6, OBI1, PLK2, SLC9A5, SRSF4, NR4A2, ISG15, NEK2, CBLN4, ANXA1, SELENOM, TMA16, CCNG2, B3GALT2, FAM234B, C1orf198, USP19, TSPAN14, CFD, GRM2, CYP3A7, CDC23, ANKRD13C, ZP3, DDIT4, SLC4A7, LRIF1, LAMTOR3, POLD4, PKM, CXCL13, DUSP9, MAPRE1, OPCML, CREB3L4, ATRAID, MOCS3, APLP1, LSAMP, CBFA2T3, ZNF384, FKBP4, CITED2, IDO1, SPEF1, SPRY4, HMGA1, MAF1, TAS2R7, GCC2, GUCA1C, FBXO40, MFAP5, SUMF1, PRDM1, SNAI1, SHC3, CFAP61, FOS, NOB1, CSF3, ZEB1, POLD2, MYL9, SLC2A12, DQX1, KCNA5, BTG2, SCG3, LIN7C, PPP1CC, CEMIP2, TRIM22, ESRP1, EXT2, C11orf65, RPP30, SAMD9L, TRIM17, ACVR2B, PLXDC1, C10orf71, IER3, ESF1, LMAN2L, ZNF286A, ALDH1B1, TFEB, ST3GAL4, TBX15, IFTAP, TGFBR2, DUSP22, ORC3, MMP7, SART3, HAUS6, KCNA4, LAMP1, PPIL6, PLCXD2, NRAS, NLGN1, EMC9

Column: pone.0022519.s004.csv--TFname
Caption: 23 TFs could be connected to the transfecting miRNA based on causal relationships (compare **File S4**)  Significant TFs. The File S4 contains the TFs identified as active (either based on the Wilcoxon test or based on the fold change criterion) in each miRNA transfection experiment. For more details see File S1.(CSV)  Click here for additional data file
Genes (123): FOSL1, NFE2, FOXA2, NF1, IRF1, ETV4, FOXL1, IRF9, ZNF148, SRF, TP53, SOX17, TLX2, FOXQ1, ID1, RUNX1, CREB1, GATA1, SAMD9L, PAX5, CXCL2, E2F5, MEF2A, FOXD1, HSF1, PLAU, PAX6, REL, YY1, PKNOX2, FOXO3, TBP, NKX2-2, IRF2, TFAP2A, PEX5, EGR1, MYEF2, ZNF143, E2F2, HMGA1, NR1H2, TFAP4, STAT5B, SPIB, SP1, ZFHX3, SRY, AHR, GABPA, USF1, MAFB, HNF4A, RORA, PAX2, DDIT3, FOXC1, MEIS1, MYB, IRF7, NHLH1, GATA2, FOXD3, HMGB1, XBP1, POU2F1, FOXO1, EP300, SPZ1, NRF1, KLF4, UBP1, HERPUD1, CEBPD, NCKIPSD, BPTF, CREM, FOXO4, CBFB, CXADR, PRDM1, POU3F2, ARNT, MECOM, ATF3, FOS, FOSB, HIF1A, LMO2, SPI1, BACH2, GATA3, STAT2, NR3C1, NFKB1, FOXI1, MYCN, NKX2-5, EN1, HLF, ESR1, PRRX2, JUN, ATF2, NR2F1, NKX3-1, TFCP2L1, ZNF423, RELA, STAT1, SOX5, FOXF2, ZBTB6, NFIL3, PPARG, CEBPZ, ELK4, E2F1, SOX9, E2F4, EGR3, NKX3-2, ZEB1
